Source: Rummagene, which extracts columns of genes from supplementary tables. Genes are given as human symbols even where the study used another organism, and not in the table's order.

Genes (345): ABCA1, ABTB2, ACKR2, ACP5, ACSL1, ADAM19, ADAM8, ADAMTS12, ADAMTS6, ADAMTSL1, ADAMTSL3, ADCY2, ADGRE2, AFAP1, AK5, ALS2CL, AMACR, AMPH, ANK3, APOBR, APOE, APOL3, ARHGAP10, ARID5B, ARSD, ATF3, ATP6V1A, BASP1, BFSP1, BMF, BNC2, C1QTNF6, CBX7, CCL18, CCL3, CCR5, CD74, CD8B2, CDH3, CDHR4, CDO1, CDON, CFB, CHST2, CHST6, CILP, CLEC18A, CLEC5A, CLU, CLVS2, CMTM3, CNN2, COL10A1, COL15A1, COL5A3, COLGALT2, COMP, COTL1, CP, CPXM1, CRABP2, CRLF1, CRTAC1, CSF3R, CSRNP1, CTAGE6, CTHRC1, CTSK, CTTNBP2, CXCL2, CXCL8, CXCR4, CYP3A5, CYTIP, DAAM2, DAW1, DCN, DIXDC1, DLG3, DNAH11, DRC1, DSC2, DSCAML1, DSP, DUSP6, EGF, EGR1, EGR2, ELAPOR2, ENTPD3, EPHB3, EPHX2, EPS8L2, F5, FAM47E, FAXDC2, FBLIM1, FBP1, FBXO2, FCGBP, FCGR2A, FGF2, FGF9, FHL1, FLNC, FLRT2, FMNL3, FMOD, FOSB, FTH1, FTL, GADD45B, GALNT1, GALNT15, GALNT18, GBP2, GDF15, GDF6, GM2A, GNPDA1, GPRIN3, GPX3, GRIK3, GRIP2, GSDME, GXYLT2, GYPC, HCLS1, HHIPL2, HLA-DMA, HLA-DOA, HLA-DPB1, HLA-DQA1, HLA-DQB1, HLA-DRA, HLA-DRB1, HMOX1, HOXD10, HOXD3, HOXD4, HS3ST1, HS3ST2, HSPA2, HSPA6, IBSP, ID2, IER5L, IFITM1, IGDCC4, IGSF3, IGSF9B, IL16, IL6, IL7R, ISM1, ITGA10, ITGA11, ITGA4, ITGAV, ITGAX, ITGB2, ITM2C, KBTBD12, KCNQ5, KIAA0040, KIAA1549L, KIF26B, KLHL29, KLHL9, LAG3, LAMB1, LAMC2, LAMC3, LGI2, LILRB2, LOXL4, LRMDA, LRRC17, LRRC2, LRRC32, LTBP3, LUM, LYNX1, MAFK, MALL, MAN2A1, MAP1LC3C, MAP4K4, MAPK15, MARCKS, MARCKSL1, MATK, MCL1, MEGF6, MFAP2, MFGE8, MGP, MME, MMP11, MMP13, MMP19, MMP2, MMP9, MSC, MT1X, MYBL1, MYC, MYH10, MYL9, NEBL, NFATC1, NID2, NLRP12, NLRP3, NOS2, NPC1L1, NPIPA7, NR4A1, NR4A3, NREP, NT5E, NTM, NXPE2, OASL, OLFML2B, OLFML3, OPN3, OSBPL10, P2RY2, PACSIN2, PAPPA2, PATJ, PCOLCE2, PGD, PHLDA1, PHYHIP, PID1, PIEZO2, PITPNM3, PIWIL4, PKP1, PLAG1, PLIN2, PLTP, PLXDC1, PLXNC1, PNMA6A, POSTN, PPP1R3C, PPP4R4, PRELP, PRKCA, PROCR, PRRT1, PTGFRN, RASL12, RASSF4, RCL1, RCN1, RGS1, RIC3, RIGI, RNF112, RNF122, ROR1, RUNX2, SCARA3, SCG2, SCML4, SDK1, SDK2, SDR42E1, SEMA3D, SEMA5A, SEPTIN5, SERINC5, SERPINA1, SERPINA5, SH3PXD2B, SIGLEC9, SIK1, SLAMF8, SLC11A1, SLC16A6, SLC1A3, SLC1A4, SLC25A27, SLC29A1, SLC2A14, SLC2A3, SLC39A14, SLC6A4, SLC7A8, SLCO2B1, SMAD6, SORCS2, SORL1, SPATA6L, SPHK1, SPON2, SPP1, SRGAP1, SRGN, ST14, SYBU, SYT13, SYT7, TAMALIN, TENM4, TFRC, THBS2, THY1, TLE3, TM4SF19, TMEM119, TMEM51, TMIGD3, TMOD1, TMSB10, TNFAIP3, TNFRSF11B, TNFSF10, TNK1, TPM4, TPRG1, TREM2, TRIM29, TRIM7, TSPAN14, TSPAN2, TSPOAP1, TTYH3, UAP1L1, UMODL1, UNC5CL, USP18, VAT1, VSIG10L2, WWP2, XAF1, ZFP36, ZMAT3, ZNF106, ZNF469, ZNF793
Column: 12891_2023_7149_MOESM4_ESM.xlsx-N-1_N-6_N-7_vs_DM-1_DM-2_DM-5_D-Table_S3_Differentially_expressed_mRNAs
Caption: The differentially expressed mRNAs and lncRNAs have been listed in supplementary Tables S3 and **S4**  Supplementary Material 4. Differentially expressed LncRNAs

Genes (345): ABCA1, ABTB2, ACKR2, ACP5, ACSL1, ADAM19, ADAM8, ADAMTS12, ADAMTS6, ADAMTSL1, ADAMTSL3, ADCY2, ADGRE2, AFAP1, AK5, ALS2CL, AMACR, AMPH, ANK3, APOBR, APOE, APOL3, ARHGAP10, ARID5B, ARSD, ATF3, ATP6V1A, BASP1, BFSP1, BMF, BNC2, C1QTNF6, CBX7, CCL18, CCL3, CCR5, CD74, CD8B2, CDH3, CDHR4, CDO1, CDON, CFB, CHST2, CHST6, CILP, CLEC18A, CLEC5A, CLU, CLVS2, CMTM3, CNN2, COL10A1, COL15A1, COL5A3, COLGALT2, COMP, COTL1, CP, CPXM1, CRABP2, CRLF1, CRTAC1, CSF3R, CSRNP1, CTAGE6, CTHRC1, CTSK, CTTNBP2, CXCL2, CXCL8, CXCR4, CYP3A5, CYTIP, DAAM2, DAW1, DCN, DIXDC1, DLG3, DNAH11, DRC1, DSC2, DSCAML1, DSP, DUSP6, EGF, EGR1, EGR2, ELAPOR2, ENTPD3, EPHB3, EPHX2, EPS8L2, F5, FAM47E, FAXDC2, FBLIM1, FBP1, FBXO2, FCGBP, FCGR2A, FCGR2C, FGF2, FGF9, FHL1, FLNC, FLRT2, FMNL3, FMOD, FOSB, FTH1, FTL, GADD45B, GALNT1, GALNT15, GALNT18, GBP2, GDF15, GDF6, GM2A, GNPDA1, GPRIN3, GPX3, GRIK3, GRIP2, GSDME, GXYLT2, GYPC, HCLS1, HHIPL2, HLA-DMA, HLA-DOA, HLA-DPB1, HLA-DQA1, HLA-DQB1, HLA-DRA, HLA-DRB1, HMOX1, HOXD10, HOXD3, HOXD4, HS3ST1, HS3ST2, HSPA2, HSPA6, IBSP, ID2, IER5L, IFITM1, IGDCC4, IGSF3, IGSF9B, IL16, IL6, IL7R, ISM1, ITGA10, ITGA11, ITGA4, ITGAV, ITGAX, ITGB2, ITM2C, KBTBD12, KCNQ5, KIAA0040, KIAA1549L, KIF26B, KLHL29, KLHL9, LAG3, LAMB1, LAMC2, LAMC3, LGI2, LILRB2, LOXL4, LRMDA, LRRC17, LRRC2, LRRC32, LTBP3, LUM, LYNX1, MAFK, MALL, MAN2A1, MAP1LC3C, MAP4K4, MAPK15, MARCKS, MARCKSL1, MATK, MCL1, MEGF6, MFAP2, MFGE8, MGP, MME, MMP11, MMP13, MMP19, MMP2, MMP9, MSC, MT1X, MYBL1, MYC, MYH10, MYL9, NEBL, NFATC1, NID2, NLRP12, NLRP3, NOS2, NPC1L1, NPIPA7, NR4A1, NR4A3, NREP, NT5E, NTM, NXPE2, OASL, OLFML2B, OLFML3, OPN3, OSBPL10, P2RY2, PACSIN2, PAPPA2, PATJ, PCOLCE2, PGD, PHLDA1, PHYHIP, PID1, PIEZO2, PITPNM3, PIWIL4, PKP1, PLAG1, PLIN2, PLTP, PLXDC1, PLXNC1, PNMA6A, POSTN, PPP1R3C, PPP4R4, PRELP, PRKCA, PROCR, PRRT1, PTGFRN, RASL12, RASSF4, RCL1, RCN1, RGS1, RIC3, RIGI, RNF112, RNF122, ROR1, RUNX2, SCARA3, SCG2, SCML4, SDK1, SDK2, SDR42E1, SEMA3D, SEMA5A, SERINC5, SERPINA1, SERPINA5, SH3PXD2B, SIGLEC9, SIK1, SLAMF8, SLC11A1, SLC16A6, SLC1A3, SLC1A4, SLC25A27, SLC29A1, SLC2A14, SLC2A3, SLC39A14, SLC6A4, SLC7A8, SLCO2B1, SMAD6, SORCS2, SORL1, SPATA6L, SPHK1, SPON2, SPP1, SRGAP1, SRGN, ST14, SYBU, SYT13, SYT7, TAMALIN, TENM4, TFRC, THBS2, THY1, TLE3, TM4SF19, TMEM119, TMEM51, TMIGD3, TMOD1, TMSB10, TNFAIP3, TNFRSF11B, TNFSF10, TNK1, TPM4, TPRG1, TREM2, TRIM29, TRIM7, TSPAN14, TSPAN2, TSPOAP1, TTYH3, UAP1L1, UMODL1, UNC5CL, USP18, VAT1, VSIG10L2, WWP2, XAF1, ZFP36, ZMAT3, ZNF106, ZNF469, ZNF793
Column: 12891_2023_7149_MOESM4_ESM.xlsx-N-1_N-6_N-7_vs_DM-1_DM-2_DM-5_D-Unnamed_1
Caption: The differentially expressed mRNAs and lncRNAs have been listed in supplementary Tables S3 and **S4**  Supplementary Material 4. Differentially expressed LncRNAs

Paper: PMC10763306
